Source: Rummagene, which extracts columns of genes from supplementary tables. Genes are given as human symbols even where the study used another organism, and not in the table's order.

Genes (196): FGF7 MAPKAPK3 NRP1 DDR2 MYLK PIK3R6 PTPRZ1 PTPRO LAMC2 CDH5 SEMA4D ADAM12 BMP7 ACTC1 ICAM2 CALCRL MSN COL4A6 DLC1 PCOLCE APC GJA1 PPBP PTPN14 SOSTDC1 PDLIM1 NCAM1 S100A4 PKP1 HSPB1 MAPK13 PTPRB DDR1 BCAM PF4 TIMP2 COL2A1 C5AR1 WWTR1 CRMP1 RGS4 PDGFC NRP2 MATN2 DST LAMB3 SEMA3C CASP7 TPM2 COL4A5 DNM1 THBS1 THBS2 PTPRC PKD2 PKP3 DPYSL2 ERBB3 AGRN FLT4 MYL9 KDR THBD TNS4 TPM1 DNAJC6 APLN COL5A2 CXCR4 HBEGF GRB7 PTHLH ARHGAP20 FGFR1 CDH3 ACVR1B ARHGAP28 MAF RHOC CDH13 TNNT1 TGFBR2 IGFBP3 AP1M2 FGFBP1 DAB2 TIMP3 DAB1 JUP TEK RABGEF1 VCAM1 ARHGAP12 CDCP1 SPINT1 ANXA5 GRIK2 FGFR2 SCARB2 RHPN2 TIE1 IGF1 ST14 ALOX5AP CXCL12 WIPF1 SLC4A1 VAV2 TRIO GNG2 SH3GL2 NHERF2 ACVR2B HPGD DAG1 CAVIN2 BDKRB2 SDC4 ITGA6 CTNNB1 NFKBIA ACVRL1 EEF2K PDGFA SIX4 DSC2 IL33 PLAU FLT1 DCN INHBB CCN4 TNNT2 F13A1 MSR1 CD151 ADRB3 CDH2 PRKAA2 CDON COL1A2 PPL FCER1G SSTR2 TNC COL3A1 PIK3R1 LAD1 LAMA5 DSG2 SH3D19 ABLIM3 KRT19 CD93 PTPRU ETS1 ITGB4 IDE CAV1 PTH1R VEGFD APLNR KRT18 CAMK2A ANGPTL1 TFPI ANGPT1 FGF20 RAMP2 ITGB5 FBN1 MBP LAMA3 CAPN6 CTNND2 COL9A3 FGD2 EZR ITGA3 EFEMP1 TMOD2 LYN PTGFRN ILK CSF1R CAVIN3 PTPRF COL17A1 TGFBI IGFBP2 DMD GNAI2 FLI1 KRT8 LPAR4 GNA14
Column: bcr2928-S10.XLS-Core_interconnected_network-Core_interconnected_network_members
Caption: as Inhbb (activin/inhibin beta b) are represented in this network (Additional files 9 and **10**)  Additional file 10Core interconnected network members with Gene Ontology. Table contains core interconnected network members with Gene Ontology  Click here for file

Genes (194): TEK LPAR4 ARHGAP20 GNG2 COL5A2 CD93 SEMA3C EZR COL4A5 TGFBR2 KDR PTPRB PTPRC ICAM2 DAB2 ALOX5AP DAG1 KRT8 C5AR1 ACTC1 CTNNB1 THBS2 CDH5 INHBB BCAM CAVIN2 DST DNAJC6 CXCL12 CDH3 PCOLCE IGFBP2 VCAM1 GRB7 DCN CDCP1 PPBP SEMA4D SIX4 CDON PDLIM1 WIPF1 CD151 APC LAMA3 AP1M2 PLAU COL3A1 DMD RHPN2 PKP1 TFPI LAMB3 PTHLH ITGA3 BMP7 FLT1 ETS1 DLC1 COL9A3 HPGD FGFBP1 ITGB4 PPL NHERF2 CAV1 HBEGF HSPB1 ANGPTL1 LAMC2 KRT18 ARHGAP12 VAV2 CSF1R PTPRO BDKRB2 FGFR1 ILK S100A4 COL2A1 ACVRL1 THBD TNNT1 COL17A1 GJA1 F13A1 SLC4A1 MSN TRIO MAPK13 ACVR2B MYLK SDC4 MAF ADRB3 SPINT1 PTPRF PKP3 MYL9 CAPN6 APLNR TIE1 PRKAA2 COL4A6 SH3GL2 WWTR1 ANGPT1 DNM1 CAMK2A THBS1 TMOD2 CASP7 SSTR2 CCN3 ANXA5 ARHGAP28 AGRN DAB1 EEF2K DSC2 CAVIN3 VEGFD TNNT2 DPYSL2 MSR1 ACVR1B DSG2 KRT19 PTPN14 MAPKAPK3 PTH1R TIMP2 FGF7 CDH13 CRMP1 TPM1 PTPRZ1 NRP1 JUP EFEMP1 FGF20 PKD2 FLI1 CXCR4 TNS4 SOSTDC1 TGFBI ERBB3 ITGB5 FGD2 FBN1 ADAM12 SCARB2 RAMP2 RGS4 CDH2 CTNND2 PF4 TIMP3 PDGFA RABGEF1 PIK3R1 NCAM1 CALCRL LAD1 SH3D19 DDR2 NFKBIA COL1A2 PTGFRN RHOC MBP APLN ITGA6 NRP2 GNA14 TNC FCER1G ABLIM3 GRIK2 IGF1 TPM2 MATN2 IL33 IDE IGFBP3 CCN4 ST14 FGFR2 PTPRU LAMA5 FLT4 PDGFC GNAI2
Column: bcr2928-S10.XLS-Core_interconnected_network-Unnamed_1

Genes (43): PDGFA FMOD ITGA6 LARGE2 CCND2 CCDC3 LAMA3 POU3F1 PCDH7 SCN4B TMEM178A ITGB4 GJA1 EDARADD LAMB3 PLXNA2 NUDT11 CDH13 DST GPR87 BMP7 SOX11 CXCL14 ZNF219 TRIM29 HRAS COL17A1 ABTB3 CTNNAL1 NECTIN3 LGR6 IRX4 VSNL1 PKP1 ENC1 PLCH2 IGFBP2 SEMA3C CDH3 MSX1 SLC2A3 TNS4 PROS1
Column: bcr2928-S14.XLS-A_M-H_MaSC_and_MBE-A_Common_genes_expressed_by_mamary_stem_cell_populations_mouse-human_and_mammary_bud_epithelial_cells
Caption: the mammary primordial cells, and by the conserved mouse-human mammary progenitor populations (Additional file **14**)  Additional file 14Genes expressed by embryonic mammary cells and human breast cells. This table contains genes common to primordial cells and conserved mouse/human mammary stem/myoepithelial cells, luminal progenitors or mature luminal cell dataset from [13]. The table lists those conserved mouse/human genes expressed by mammary stem cell (MaSC) or myoepithelial cells, luminal progenitors (lum prog), and mature luminal (lum mature) cells found in a previously published dataset [13] which were also found expressed by the primordial epithelial (MBE) or mesenchymal (MM) populations in the current study. The human stromal signature defined in [55] was used to determine which genes were also found in the primordial epithelial or mesenchymal populations  Click here for file

Genes (32): RECK ITM2A SERPINF1 ARHGEF25 PRRX1 SLIT2 MEF2C EBF3 MEDAG PCDH19 GPC3 FERMT2 MAOB CLMP ADAMTS2 MATN2 GYPC SEC24D SCARF2 TTYH2 CSRP2 TCF4 TSHZ3 AKT3 SVEP1 TOX NNMT LGALS7 ADAMTS1 TRO SEMA5A TGFB1I1
Column: bcr2928-S14.XLS-B_M-H_MaSC_and_MM-B_Common_genes_expressed_by_mamary_stem_cell_populations_mouse-human_and_mammary_mesenchyme_cells

Genes (12): IL13RA1 WNT4 PROM2 REEP6 VPS33B DUSP10 ERN1 WNT7B C1orf210 PGR NECTIN4 LAMA5
Column: bcr2928-S14.XLS-E_M-H_lum_mature_and_MBE-E_Common_genes_expressed_by_mature_luminal_mouse-human_and_mammary_bud_epithelial_cells

Genes (18): HRC SLC2A3 MAFB CEBPA RORA MYCN APOC1 PTPRU NECTIN3 TCN2 CTHRC1 MSX1 PCDHB16 SSTR2 BDKRB2 PLTP TWSG1 FMOD
Column: bcr2928-S14.XLS-G_H_Stromal_and_MBE-G_Common_genes_expressed_by_human_stromal_cells_and_mammary_bud_epithelial_cells

Genes (72): OGN FKBP10 PTGIS ITM2A LHFPL2 XPNPEP2 PELI2 PTX3 SYT11 PCDH19 TBX15 LAMA4 LIX1L PITX2 RASGRP2 LRRC15 LOXL1 TRO ANK2 DACT3 FXYD5 KERA CCL11 DMRT2 GJA4 LDB2 LYVE1 EFEMP2 EMILIN2 STMN4 FMNL3 FAP CD248 SLIT2 DLK1 SVEP1 GPX3 TSHZ3 ENTPD1 TBX18 EBF1 ADAMTS4 FSTL1 CACNA1G CYBRD1 RECK TMEM26 SCARA5 GPC3 ZFHX4 MFAP4 SERPINF1 ROR1 GSN NR2F1 CNTN4 CDKN2C LRRC17 EBF3 HSPA12B PRRX1 EPHA3 RSAD2 OSR2 OLFML1 PLAC9 TMEM88 THRA RUNX1T1 LSP1 ADA OAF
Column: bcr2928-S14.XLS-H_H_Stromal_and_MM-H_Common_genes_expressed_by_human_stromal_cells_and_mammary_mesenchyme_cells

Genes (229): COL1A1 FRMD4A FGL2 UBTD2 LAMC3 COL14A1 MMP27 SERPING1 POSTN C2 WNT2 TMEM119 IL33R PLXDC1 CRTAP OLFML2B FAP GALNT16 EFEMP2 PLAC9 C1R BMP1 LOXL1 BCAT1 PDE3A WFDC1 PCOLCE2 ITM2A SDC2 ATP1A2 STMN4 SLAMF8 RFTN2 COL6A2 RCN3 CPXM1 COL12A1 FZD2 LSP1 SOD3 EML1 GPC3 GREM2 GLI2 A4GALT KERA XPNPEP2 IL17D CDH11 COL5A3 ZFPM2 PTGS2 FXYD1 EBF3 SRPX CD34 OLFML3 PLPP3 BMP6 IGSF10 CCL8 PTH1R IFITM1 MRGPRF DOCK11 FYN MYH4 SCARA5 P4HA1 RARRES2 WIPF1 RAB3IL1 CCN5 MAFB SDK1 SLIT2 PRRX1 LRRC15 MX2 PLSCR4 CPT1C LTBP4 FBLN2 MFAP4 NR2F1 SLC9A9 ANTXR2 ENPP2 PODN LHFPL2 PTX3 IL1R1 COL5A1 PRDM8 PI16 CCL11 APOD PAPSS2 GRIA3 ECM2 EVC EPHA3 FBXL13 TBX15 HAS1 UAP1 GSC RECK MXRA8 FXYD5 EMILIN2 C1S MFAP5 SPON1 LAMA2 ADGRA2 GLCE PCDH18 PELI2 ABCA9 AGPAT4 OMD NBL1 HIC1 LGALS1 OSR2 FBXL7 DPT CBLB OGN SFRP2 FBLN1 ABCA8 KAZALD1 SLIT3 CHRD EMILIN1 GDF10 INMT COLEC12 ISLR2 ISLR IGDCC4 THY1 PDGFRA EMP3 NID1 F2R CLEC3B AKAP12 ECM1 EBF2 MCC CPQ DISP1 MRC2 REM1 SYT11 MFHAS1 SHOX2 LRRC17 BNC2 METRNL GFPT2 P3H1 GLT8D2 CNTN1 CACNA1G ENPEP FN1 HTRA3 DACT1 HGF FGF10 GSN ABCA6 IGFBP4 MMP3 TBX18 IFIT3 MMP2 MSX1 FMO1 PDGFRL LUM PDGFRB PCDHB16 NECTIN3 SH3KBP1 ALDH1A1 THRA MMP14 HTRA1 FHL1 PTGIS PDE1A FSTL1 ROR2 P3H3 CYGB COL6A3 LDB2 FKBP7 ANK2 TWIST1 IGFBP6 LRP1 OAF CTSK FKBP10 EBF1 VCAN ADD3 STRA6 MITF GAS7 MSC IRAK3 CD248 MFAP2 PRICKLE1 CPZ SERPINF1 COL27A1 TWIST2 OLFML1 GEM NFATC4 PTPRD
Column: bcr2928-S14.XLS-I_H_stromal_and_M_stromal-I_Common_genes_expressed_by_human_stromal_cells_and_mouse_stromal_cells

Genes (125): ANXA6 MYLK DPYSL2 CAVIN2 IGF1 ARHGAP28 GSN MYO1C THBD RAMP2 CDH2 HPGD TLE1 ANXA5 MAF CAMK2D VCAM1 MSR1 NCAM1 WIPF1 INHBB RABGEF1 TMOD2 GNB4 F13A1 CAV1 MYL9 ADRB3 COL3A1 CDON PTPRC ACVRL1 PPBP ACTC1 FLI1 GNG11 FGFR1 TNNT2 FLT1 CRMP1 TPM2 DLC1 SLC4A1 CASP7 DDR2 CXCR4 APLNR PIK3R6 EPHB1 TUBB2A LPAR4 DAB2 ABLIM3 TUBB6 FGF7 ILK DCN COL5A2 TFPI TLR4 VEGFD KDR TGFBR2 CAMK2A LYN TLR2 CSF1R CRIP2 ALOX5AP GNAI2 ADAM12 TEK ARPC1B PTPRB TGFBI PF4 ARHGAP20 NRP2 APLN HHEX PRKG1 GATA6 EBF1 CDH5 FCER1G IGFBP3 FLT4 THBS1 TNC PKD2 CCN4 TPM1 LAMA4 CAVIN3 FBN1 COL1A2 PLAU CD93 GNG2 CDKN2C EFEMP2 CXCL12 ETS1 MSN ICAM2 S100A4 RGS2 RGS4 EFEMP1 TIE1 RHOC DNM1 IL33 C5AR1 ANGPTL1 TIMP3 GNGT2 TNNT1 TRIO GNA14 HBEGF CALCRL NRP1 PCOLCE ANGPT1
Column: bcr2928-S6.XLS-MM_core_network-Mammary_mesenchyme_core_network_members
Caption: Population-enriched expression was observed for **6**  Additional file 6Mammary mesenchymal primordial core network members. Table contains mammary mesenchymal core network members  Click here for file

Genes (124): TLE1 FLT1 ANXA5 CSF1R ADAM12 PTPRC FCER1G GSN RGS4 CALCRL ADRB3 EFEMP1 TLR2 MYO1C ARPC1B LAMA4 TFPI APLNR IL33 PF4 PCOLCE FLT4 ARHGAP20 GNG11 CXCR4 ANXA6 CD93 TUBB6 PKD2 ACVRL1 GNA14 RHOC MYL9 INHBB ALOX5AP TGFBI GATA6 ACTC1 HHEX COL1A2 TNC CDKN2C TIMP3 CAVIN3 S100A4 RABGEF1 FGF7 MAF PRKG1 EBF1 ILK SLC4A1 TNNT1 CRIP2 WIPF1 VEGFD TPM1 DNM1 CASP7 IGFBP3 ICAM2 TMOD2 CXCL12 IGF1 TNNT2 CCN3 RGS2 GNB4 CAMK2A HBEGF NCAM1 EPHB1 CAMK2D PPBP THBS1 TIE1 KDR F13A1 COL3A1 DDR2 EFEMP2 FBN1 CAV1 CDH2 CAVIN2 DPYSL2 LPAR4 MYLK GNGT2 VCAM1 TUBB2A ANGPTL1 MSN DLC1 HPGD TEK ARHGAP28 RAMP2 GNAI2 PTPRB NRP1 CRMP1 ABLIM3 TLR4 APLN FLI1 DAB2 DCN FGFR1 CDH5 CCN4 NRP2 PLAU GNG2 MSR1 TRIO TPM2 C5AR1 THBD ETS1 ANGPT1 CDON TGFBR2 COL5A2
Column: bcr2928-S6.XLS-MM_core_network-Unnamed_2

Genes (32): NR2F1 PLAC9 ANK2 PCOLCE PRRX1 COL1A2 TSHZ3 COL5A2 CCN4 LIX1L THBD EBF1 THBS2 TBX15 MAF FBN1 NRP1 PTGIS FSTL1 TIMP3 CCL11 SERPINF1 PCDH19 LOXL1 CD248 FXYD5 LHFPL2 EPHA3 ADAM12 DLC1 S100A4 RUNX1T1
Column: bcr2928-S8.XLS-B_Human_stromal_cells_and_MM-B_Common_genes_expressed_by_human_stromal_cells_and_mammary_mesenchyme_cells
Caption: mammary mesenchyme with genes expressed by the mammary stroma profiled by [13] (Additional file **8**)  Additional file 8Lists of candidate mammary lineage promoting/enforcing factors. Table A contains genes expressed by both the mammary mesenchyme and the mature mammary stroma in a previously published dataset [13]. These genes are candidates for promoting mammary differentiation or enforcing mammary lineage commitment. Table B contains genes expressed by human mammary stromal cells in a previously published dataset [55] which were also found expressed by the mammary mesenchymal cell populations in the current study  Click here for file

Genes (92): DAG1 GRIK2 PDLIM1 BDKRB2 ARHGAP12 COL9A3 COL4A5 GRB7 PKP3 BMP7 TNK1 CCND2 PTPRO PRKAA2 APOC1 DST EPHA1 KRT7 DSG2 PDGFA SLC16A1 LAMA5 VAV2 CTNND2 IRS4 ITGA6 PTPN14 SERPINB5 CDH3 LIMK2 SSTR2 PTPRZ1 MAPKAPK3 PKP1 SLC3A2 ITGA3 PTPRF KRT18 DSC2 RUNX1 LAD1 KRT1 NLK STXBP5 SLC7A5 HSPB1 PTPRU ABLIM1 KRT8 DMD COL4A6 MBP CTNNB1 CD151 KRT19 ACP3 ACVR2B PHGDH PTGFRN NFKBIA PCDH1 KLC3 FGD2 MAPK13 EZR EEF2K TRIM29 ITGB4 APC RHPN2 JUP ST14 DAB1 ERBB3 FRK KRT17 LSR BCAM PIK3R1 TNS4 ITGB5 PPL CDCP1 PDGFC COL2A1 COL17A1 DDR1 ACVR1B SPINT1 SOSTDC1 AQP4 CDH13
Column: bcr2928-S4.XLS-MBE_core_network-Mammary_bud_epithelial_core_network_members
Caption: A core network module (Additional files 3 and **4**)  Additional file 4Mammary epithelial primordial core network members. Table contains mammary epithelial core network members  Click here for file

Genes (91): SLC7A5 KRT18 RHPN2 KRT17 SERPINB5 PDGFC EEF2K BMP7 PHGDH TNK1 FGD2 EZR COL17A1 COL4A6 ACVR1B SLC3A2 APC STXBP5 CTNNB1 DSG2 LAMA5 PKP3 CCND2 PTPRF PDLIM1 SPINT1 ITGB4 DAB1 SOSTDC1 ACP3 BCAM KRT7 GRIK2 TNS4 ACVR2B MAPKAPK3 HSPB1 EPHA1 ITGA6 PCDH1 DMD PIK3R1 CDH13 BDKRB2 KLC3 VAV2 APOC1 FRK PRKAA2 SLC16A1 ARHGAP12 CDH3 LAD1 JUP CTNND2 COL9A3 CDCP1 NFKBIA PKP1 GRB7 PTPRU MAPK13 MBP ABLIM1 ITGA3 PPL PTPN14 LSR PTPRO PDGFA TRIM29 PTGFRN DAG1 KRT8 DSC2 NLK ERBB3 COL2A1 AQP4 KRT19 COL4A5 KRT1 CD151 DST PTPRZ1 ITGB5 ST14 LIMK2 SSTR2 RUNX1 IRS4
Column: bcr2928-S4.XLS-MBE_core_network-Unnamed_2
Caption: A core network module (Additional files 3 and **4**)  Additional file 4Mammary epithelial primordial core network members. Table contains mammary epithelial core network members  Click here for file

Paper: PMC3236343
